Source: Rummagene, which extracts columns of genes from supplementary tables. Genes are given as human symbols even where the study used another organism, and not in the table's order.

Genes (684): UNC79, CMTM6, MC3R, CIP2A, CDH18, CDK5R2, ARFIP1, CDC6, SLC4A2, CHCHD5, CFAP91, PLPPR3, SSC4D, OR2M5, CD163, ARHGEF4, UBA3, CFAP77, CSDC2, RASL10B, PON2, SIX5, GAPT, CSNK1G3, MOSPD2, UMOD, ERGIC2, SLC25A12, WARS1, GCC2, CGAS, ZNF267, CDC27, LTC4S, AJAP1, DCT, PROK2, POU6F2, ZMPSTE24, BRIP1, CPLANE2, ACSS1, CD3G, MAP4K5, AANAT, TPSD1, SYT7, ZFP2, TES, ECE2, RASGRF1, GSX1, SPMIP6, USP6NL, SRCIN1, EML5, IRX4, ZNF467, MAPK8IP1, RIC3, CECR2, BANF2, NAGA, MAFA, EPN3, PTF1A, ZNF395, DKKL1, H1-5, ACTL9, NRAS, PNPLA5, TRIM21, KLHL32, CHRNB1, ADHFE1, TSPAN15, P2RY1, NPBWR1, SSTR3, FGFRL1, MFSD6L, CERS4, SLC35F2, CTU1, KDELR3, NEURL1, RTKN2, CITED4, CCDC183, GSC2, POGLUT3, SFT2D2, VIPR2, C19orf73, RIMBP2, ZFPM1, KCNJ14, TRARG1, ARHGEF37, EN1, CABP7, SERTAD3, UCN3, TAFA4, OR4D5, JRKL, OGDHL, RNF212, CAPZA1, EPCIP, PRDM13, NPHS1, PPP1R1A, KCTD8, ADAR, KLK13, H2AZ1, KLKB1, IGHMBP2, PARP15, CRHR2, DACT2, IVNS1ABP, H2AC1, GNG13, IKZF3, ZNF503, SLC26A2, UBL4B, SENP5, PGGHG, LYPLA1, LARGE2, ATOH7, PNLDC1, DPP10, ZNF575, LBX2, DAZAP2, VMP1, COMMD9, BCAM, SMC6, IGFN1, OBSL1, MTMR2, ABI1, NCK1, CHST13, PCYT1B, MLYCD, SYT6, BMI1, CAST, MCOLN3, GNS, PIP5KL1, CA7, SCYL2, TMTC3, GPR61, PAX1, PERP, GLP1R, ICOS, FFAR1, TLX2, TEF, KRTAP10-7, TPPP, GJC3, OPN4, C10orf95, IZUMO1, CDH23, PSMD1, PSMA1, CHAD, GRIK5, IRX2, TRIP12, KIF4A, SDCBP, TMEM266, ZFC3H1, CRLF3, SPEF1, LRRC7, GNAI3, NOP56, MOS, DMRTA1, RASIP1, ADGRV1, GNA13, M6PR, TMEM176A, RBM7, ACSL4, GDF7, ARHGAP33, DLL1, TMEM179, PRR18, RAP1GAP2, NMI, KHK, RAX, MYLK2, SIM1, YWHAB, SLC29A4, PLEKHH3, UTF1, FRAS1, MKNK2, GPR142, CD180, TRAPPC6B, CALN1, PRTN3, OR4N5, GMFB, UHMK1, PRDM16, TAOK3, IFITM1, TAF13, ACACB, PYDC1, CHST9, LENG9, RIMS1, PTTG2, DTX3L, ARSF, FMNL3, ECHDC2, TEKT2, NPAT, LNPK, SEMA3A, ADAD2, PAH, MLXIPL, ADGRF1, FSCN2, KCNK9, OR51G2, PFKFB1, AZU1, PDHA2, NRTN, LKAAEAR1, SP8, NFE2L2, DNMT3B, FBXW12, ASCC3, MAPK15, SETX, IAPP, AP2B1, PDK1, TNFSF15, TAGLN2, ATOH8, KLHL34, ARL6IP5, FAM217A, TRPV5, CER1, POU3F2, SLC38A1, PROP1, H3C3, PRSS38, EXOC5, NUAK2, SCAMP5, DGKH, TUBA4A, TRIM16, RFX5, C1QTNF9, ROCK1, SEMA7A, VTA1, EGR4, WFIKKN2, OR5AP2, OR1A1, CTSA, DNAJC13, VWC2, MT1E, SP140, LDLRAP1, ATP11C, NOS1, NUPR1, LCE1F, VPS35, VENTX, CNIH4, NPPB, RUNDC3A, TASOR, GEN1, ADCY1, BLZF1, SNRNP27, RPL3L, SH3GL2, SCIMP, SOX1, SPACDR, B3GAT1, UBE2D1, GTF2H3, CCNO, IL2RA, PRLR, FGF22, ASB9, SLC13A3, SACK1F, PTAFR, CD96, OSTF1, SPSB4, OBSCN, ATP11B, OSBPL8, KRTAP19-1, LHFPL5, PDX1, ARHGEF10L, ZDHHC13, MAMSTR, GRAMD2B, PRR11, PDCD1LG2, NCOA3, HEXD, MTPN, CC2D2B, EPHA8, MPP7, CCDC9, COL9A3, MSX1, SYNGR1, GABBR2, NPM2, CTTNBP2NL, CENPI, PRSS50, CDH22, BRCA2, RHOC, KCTD10, PWWP2B, KIF12, KCNK16, PEA15, LRCH1, HUNK, GCK, CAMK2N2, DOCK9, FOXD2, ETV3L, NOP53, SP5, ZBTB1, TRIM45, RAB7A, PHOX2A, PACSIN3, CPLX1, CEMIP2, IFNGR1, PLAAT5, FOXE1, PRSS57, GPR150, NEK7, BARHL1, ARL2BP, AOAH, RP2, GDPD5, CASKIN1, GOLT1B, PRELID3B, SMAGP, CTLA4, IFRD1, CLCNKA, SLC25A34, FAAH, FOXH1, KCNK17, UFSP1, ACTRT2, FBP2, OLIG2, HSD11B1L, SARDH, RAB22A, GSTA5, ITGB3, CNIH2, OR10G4, ZDHHC6, B3GALNT2, ZNF444, FAM135A, JKAMP, CXXC4, ADARB2, LCE5A, CIROZ, MRPL47, LGR5, SKIDA1, GSKIP, ARF4, LCE2A, FAM222A, KPNA3, DUSP8, LMO1, DYNLL1, ERC2, CTAG2, CPNE2, OR10H4, CHRNB3, FGF12, H2BC14, SLC16A12, SERPINB8, DRD4, MNX1, TASL, HGFAC, MRPL42, GJA10, CDKN1C, CHMP5, LRRN4, TMEM87B, ATAD3C, VPS26A, PHYHIPL, CTTNBP2, MGST3, EVA1A, RAB17, CEP164, CRH, TEX10, SLC6A16, HCN1, TCF12, SLITRK1, PEX5L, COX6A2, NEDD1, GLRA1, KCNF1, OSER1, KIF20B, ATP6V1D, ALX4, ULK1, TSPOAP1, ZDHHC20, CACHD1, SIX2, WNT6, SLC38A2, FN3K, KCNG4, PARD6A, CD80, CSMD3, NKX6-3, FOXL2, NEUROD2, GABPB1, SALL2, OR10G9, HBQ1, PLIN2, FNDC9, VPS37D, TBL1XR1, RGS11, ADRA2C, TXNDC9, KBTBD2, FOXE3, SLC35A5, RPS6KA3, CAMK2B, NTSR2, RIMOC1, DNAJB1, RNF182, MAP6D1, BUB3, NPFF, WASHC4, TUBA1C, PSMA4, NKX6-2, PPP3R2, CLDN9, CLDND1, SIVA1, FAM181B, SULT1B1, AMHR2, LRRC71, CD68, MOGAT2, MAP3K15, MYL11, IRX1, CLEC2D, FLVCR2, INCA1, CAMK4, TSSK6, SLC25A24, USP44, MS4A4E, SLAMF6, ANKRD60, SS18, CPA5, RAP1B, ARHGAP21, CHRD, ZNFX1, NR5A1, OPRD1, LCE3D, RXFP3, OR10G8, CEND1, HSPB9, HPCA, PAK5, ERN1, FAM131C, SLC2A11, NLRP2, ACSM6, UCN, RRBP1, CLPSL2, APOBEC2, C3orf18, AGFG1, RPRML, TM2D2, POU3F4, CELF3, FAM111B, TTYH1, H2AC8, SH3BGRL3, OR51S1, TMEM106B, SPMIP8, CYS1, TNS4, TMEM47, UEVLD, KRTAP12-1, MPV17L, H2AC4, TSKU, TRAM1L1, B3GALT1, GBP4, IMPA1, PKIG, SOX7, CNEP1R1, PSMC4, RHBG, CACNA1A, ISYNA1, HAPLN2, ANKRD53, STK32A, RAP1A, SOX12, CAPZB, CALHM5, PEBP4, KLF1, DUSP11, USP2, CDC42BPA, CALCB, SUB1, ATP6AP2, HOXD13, OR2A14, KCNJ11, G2E3, SYT9, MYOC, PSME2, RLIM, ELOVL1, OR6B3, PKNOX2, RXRG, TMEM45A, ZBTB41, ATP2A3, TCERG1L, SNCB, DHCR24, KCNB2, MSI1, HS3ST4, ENPP7, RO60, TAS2R20, TMEM198, MB21D2, C1QL1, KRTAP8-1, KCNC3, TPRN, PHYHD1, PALD1, PPP4R1, PANX1, SYP, WNK2, NKX6-1, GALNT17, CLEC5A, TFAP2B, KDELR2, GPR52, SALL3, BRSK2, NUDT9, CRYBB3, CNKSR3, LHFPL2, GNG12, KCNJ9, PIF1, PGAM2, MAGEB17, ZBED3, TMEM196, SCNN1G, PRPF40A, KRTAP6-1, RC3H2, GPSM1, HES7, DUSP9, SPATA24, ERBIN, INPP5J, BARHL2, ARPC2, VAX2, PLEKHF2, TBK1
Column: 41598_2017_3354_MOESM2_ESM.xls-1E-Unnamed_1
Caption: (57.3%) upregulated and 683 (42.7%) downregulated transcript clusters in PDAC (Fig. 1A, Supplementary Table **S1A**)  Supplementary Table S1

Genes (244): MRPL47, PLIN2, PSME2, KIF20B, MTMR2, PDK1, CGAS, CEMIP2, ZMPSTE24, TAGLN2, ATP6AP2, RAP1A, RHOC, IFITM1, MTPN, TES, GTF2H3, CAST, GAPT, NEK7, ADAR, OSBPL8, SLC35F2, ASCC3, ICOS, DNAJB1, RAP1B, MOSPD2, UBE2D1, VMP1, GNG12, ELOVL1, CD3G, SMAGP, ZDHHC13, KCTD10, BUB3, TXNDC9, SUB1, SETX, JKAMP, GABPB1, ROCK1, DTX3L, SLC26A2, PANX1, BRIP1, DUSP11, PTAFR, SNRNP27, CDC42BPA, UBA3, POGLUT3, SCYL2, SFT2D2, CLEC5A, WASHC4, PSMA1, RIMOC1, CTLA4, LYPLA1, TRIP12, ZBTB41, BLZF1, GSKIP, TBL1XR1, ABI1, CAMK4, WARS1, SLC25A12, CALHM5, LRCH1, PSMC4, VPS26A, NRAS, BMI1, CTSA, TRIM16, CHMP5, ZDHHC6, ATP11B, KPNA3, JRKL, RLIM, PEA15, SS18, TMEM106B, TSPAN15, CD180, SLC35A5, PARP15, RP2, FLVCR2, DYNLL1, SLAMF6, ZFC3H1, ZNFX1, GCC2, NCOA3, IFNGR1, DHCR24, CD68, LHFPL2, RPS6KA3, CIP2A, GNA13, RC3H2, TUBA4A, TAOK3, SERTAD3, ZBTB1, FMNL3, GNAI3, KDELR2, IMPA1, ATP6V1D, AP2B1, CRLF3, USP6NL, MGST3, ATP11C, G2E3, SP140, ARPC2, PLEKHF2, NFE2L2, RTKN2, PSMD1, OSER1, KIF4A, GEN1, DGKH, GOLT1B, PRPF40A, TAF13, MS4A4E, SH3BGRL3, PRR11, TRIM21, CDC6, IKZF3, NAGA, SDCBP, KDELR3, TBK1, CDC27, SEMA3A, CD96, CENPI, TMEM47, PERP, FAM111B, ARHGAP21, VPS35, EXOC5, OSTF1, CD163, RAB7A, CNEP1R1, IL2RA, ARF4, PPP4R1, ITGB3, PSMA4, ZDHHC20, IVNS1ABP, ARL6IP5, CAPZB, GMFB, FAM135A, RFX5, M6PR, CSNK1G3, TUBA1C, H1-5, NEDD1, TMEM45A, TASL, NPAT, GBP4, MRPL42, ARFIP1, CD80, TMTC3, SMC6, SERPINB8, TRAPPC6B, DNAJC13, TEX10, SEMA7A, GRAMD2B, PON2, TNS4, DAZAP2, CAPZA1, H2BC4, AGFG1, RAB22A, KBTBD2, ACSL4, ZNF267, NMI, SCIMP, GPR52, LNPK, TMEM176A, TAS2R20, UEVLD, DOCK9, TM2D2, TSKU, VTA1, NCK1, TMEM87B, LGR5, PRELID3B, H2AZ1, SLC38A2, BRCA2, CNIH4, UHMK1, TNFSF15, TASOR, CMTM6, RBM7, MB21D2, AOAH, ADGRF1, YWHAB, ERGIC2, GNS, ARL2BP, RO60, MARCHF7, CTTNBP2NL, PDCD1LG2, SLC25A24, TCF12, SLC38A1, CLEC2D, ERBIN, MAP4K5, SULT1B1, CLDND1
Column: 41598_2017_3354_MOESM2_ESM.xls-1E-Unnamed_8
Caption: (57.3%) upregulated and 683 (42.7%) downregulated transcript clusters in PDAC (Fig. 1A, Supplementary Table **S1A**)  Supplementary Table S1

Genes (432): SYP, ACSS1, MOGAT2, IRX2, UCN, HSD11B1L, RAB17, NPM2, C19orf73, PAX1, ADCY1, HUNK, UTF1, CALN1, OR10G9, CLDN9, C3orf18, UBL4B, NPHS1, OR10G4, FAM153A, LMO1, USP44, FAAH, KHK, MYL11, BARHL1, SPMIP8, CDK5R2, CDKN1C, INPP5J, ETV3L, AANAT, PEBP4, CCDC9, KLHL32, SENP5, POU3F2, HS3ST4, PEX5L, CASKIN1, TRIM45, ZBED3, OR6B3, ARHGEF37, CPA5, ERN1, LCE1F, NTSR2, CACNA1A, EN1, TEF, KRTAP2-4, NKX6-1, FBP2, RXFP3, EPCIP, PDX1, SLITRK1, CEP164, PROP1, BCAM, VIPR2, PIF1, TRARG1, SALL2, KLF1, MNX1, KCNK16, KCNJ11, SIM1, DUSP8, FRAS1, MAP3K15, PGGHG, SOX7, SOX12, CAMK2B, TTYH1, MKNK2, GJA10, FBXW12, CHRNB3, GPR150, SPSB4, C1QL1, ZNF467, PLAAT5, FGF12, UCN3, CPLX1, HAPLN2, ATOH8, SKIDA1, SPATA24, POU6F2, PLEKHH3, CHCHD5, OR51S1, NPPB, ARHGEF10L, OR10G8, CER1, OLIG2, PHYHIPL, VENTX, DUSP9, SPACDR, HGFAC, NRTN, TCERG1L, SIX2, COL9A3, NUPR1, ENPP7, ALX4, TRAM1L1, PPP3R2, SLC6A16, ANKRD60, ARHGAP33, MAP6D1, PFKFB1, ZNF444, EPHA8, RAP1GAP2, APOBEC2, CABP7, KCNG4, PNPLA5, NOP53, CDH23, ZNF395, NKX6-2, SIX5, TAFA4, NOP56, IAPP, PHYHD1, RIMS1, TRPV5, CRYBB3, CPNE2, DRD4, ATOH7, CTU1, OGDHL, MPV17L, FOXD2, MAPK15, ARSF, TMEM196, PKIG, NR5A1, CFAP77, PGAM2, FSCN2, SSC4D, WFIKKN2, ACACB, GPR61, CTAG2, B3GALT1, CCNO, SLC2A11, CHST13, RGS11, VAX2, ECHDC2, MAMSTR, ASB9, CALCB, ECE2, SARDH, BARHL2, RIC3, GSC2, PRDM13, NEUROD2, VPS37D, ZFPM1, OR4N5, BANF2, CA7, NUDT9, SLC13A3, OR5AP2, SCNN1G, RHBG, OR4D5, TFAP2B, DNMT3B, KCNF1, ARHGEF4, PRSS57, FNDC9, RNF182, PCYT1B, ANKRD53, EGR4, POU3F4, KRTAP6-1, MAFA, CAMK2N2, ADGRV1, ACTRT2, H2AC1, CERS4, HPCA, IFRD1, KCNJ14, FGF22, SPEF1, IRX4, MYOC, UFSP1, PPP1R1A, HEXD, ADHFE1, PKNOX2, NPFF, KCTD8, SNCB, LRRC7, CHRD, CITED4, SYT7, KCNK17, COX6A2, MLYCD, VWC2, RUNDC3A, CHRNB1, GALNT17, SOX1, MPP7, RPRML, CFAP91, LCE2A, CSMD3, DPP10, KCNK9, LARGE2, INCA1, MSX1, ADAD2, SYT9, SACK1F, SLC29A4, GLRA1, CHAD, CRHR2, NUAK2, ZNF575, TSSK6, TMEM179, MSI1, SLC25A34, ADARB2, SYNGR1, HCN1, CDH22, DACT2, SLC4A2, P2RY1, GPSM1, MYLK2, DKKL1, WNT6, ATAD3C, FFAR1, STK32A, PLPPR3, RRBP1, GSTA5, ATP2A3, RASGRF1, RAX, PARD6A, KCNJ9, LCE3D, KIF12, PRR18, SIVA1, CPLANE2, SH3GL2, OR1A1, GDPD5, PACSIN3, SLC16A12, PDHA2, HBQ1, PNLDC1, CNKSR3, CIROZ, KLKB1, FOXL2, TLX2, TPSD1, OR2A14, TSPOAP1, PWWP2B, IGHMBP2, ULK1, PRSS38, ACSM6, PRTN3, PYDC1, FN3K, FOXH1, NLRP2, PALD1, KRTAP12-1, RIMBP2, PIP5KL1, UMOD, CXXC4, GABBR2, FGFRL1, GNG13, CEND1, SALL3, FAM131C, KRTAP8-1, KCNB2, HOXD13, CYS1, OBSCN, RPL3L, C1QTNF9, PAH, TPRN, PTTG2, TMEM266, PAK5, GDF7, LRRN4, IRX1, IGFN1, DLL1, PTF1A, WNK2, MLXIPL, KLHL34, CTTNBP2, DCT, CRH, GCK, CECR2, TPPP, LRRC71, LTC4S, CDH18, UNC79, ZFP2, ERC2, AZU1, EPN3, B3GALNT2, OBSL1, C10orf95, CLPSL2, FOXE1, NOS1, GRIK5, CSDC2, EML5, RXRG, SYT6, TMEM198, CCDC183, BRSK2, ZNF503, KLK13, ISYNA1, CNIH2, MARCHF2, B3GAT1, PRLR, LBX2, CLCNKA, GJC3, SCAMP5, AMHR2, NEURL1, MT1E, CACHD1, GSX1, KRTAP19-1, HES7, MOS, OR2M5, RNF212, CHST9, SP8, ADRA2C, LDLRAP1, TEKT2, ARPIN, GPR142, LKAAEAR1, FOXE3, OPN4, MCOLN3, PHOX2A, USP2, LCE5A, RASIP1, FAM222A, LHFPL5, FAM181B, MAGEB17, DMRTA1, CELF3, FAM217A, MC3R, OR10H4, PRDM16, GLP1R, OR51G2, AJAP1, OPRD1, EVA1A, MFSD6L, MAPK8IP1, IZUMO1, SP5, PROK2, NKX6-3, ACTL9, KCNC3, SPMIP6
Column: 41598_2017_3354_MOESM2_ESM.xls-1E-Unnamed_9
Caption: (57.3%) upregulated and 683 (42.7%) downregulated transcript clusters in PDAC (Fig. 1A, Supplementary Table **S1A**)  Supplementary Table S1

Genes (213): GABRB3, MT1F, PRDX4, GATA4, PHGDH, GRB10, CTTNBP2, SERPINA4, NRG4, RARRES2, PDE8B, GNMT, HSD17B8, PLXNA2, PAH, AMBP, B3GALNT2, EIF4EBP1, SV2B, EPHX1, CHCHD5, SERPINA5, ADGRV1, KCNJ16, NIBAN1, SCTR, F11, CHDH, PNLIPRP1, ACACB, ERICH5, CMTM8, PDK4, TLCD4, MAGEB17, FOXA3, AOX1, PTTG2, CXXC4, SORBS2, SLC41A1, ALKAL2, SLITRK1, FRAS1, SLC4A4, SLC17A4, USP44, HCN1, DCDC2, P2RX1, CCDC110, OR4D5, PAK3, GLS2, NOP53, GIPC2, KLHL32, FAAH, LRIG1, NR0B2, UNC79, RNF186, MAT1A, PSEN2, STXBP6, CACHD1, TMED6, ADAMTSL3, RRBP1, MPP7, CTRC, SERPINI2, GSTA2, INSR, IAPP, RNF212, PRLR, HHEX, VTN, ENPP1, CTH, COCH, PELI2, OBSL1, ALB, NUCB2, LPAR3, EPCIP, GGT6, TCEA3, SLC39A5, ERP27, SLC39A14, PDCD4, PNLIPRP2, GPHA2, IFRD1, FUT1, FBXW12, PCYT1B, VLDLR, COQ8A, LNX1, NTRK2, ITIH4, SLC38A3, ZFP2, PSAT1, KCNJ8, CLDN10, MPV17L, MLYCD, PABPC4, NUAK2, AZGP1, SLC30A2, ELAPOR1, TMEM266, KLK1, IL22RA1, SLC1A2, C5, HPN, HEYL, CTNND2, PBLD, RBP1, SLC43A1, SLC6A16, FXYD2, KCNJ5, ERO1B, STK32A, CELA2B, CTRL, PM20D1, CFAP91, ANPEP, EML5, SLC16A12, SIDT2, GJB1, MT1E, ERC2, CHST9, FGL1, KHK, CGNL1, SERPINI1, CBS, PROX1, MT1G, PHYHIPL, TRPV6, AQP8, CYB5A, ARSL, LMO3, RIC3, SMPDL3B, CHRM3, DIRAS3, NUPR1, GSTA3, SFRP5, SPX, ACADL, CERS4, RBPJL, HS6ST2, BTG2, MCOLN3, EGF, BACE1, AKAP7, FAM153A, ATP2A3, FAM13A, GRB14, BSPRY, HOMER2, PGGHG, TPST2, SLC13A3, TMEM125, ANXA9, NRCAM, VEPH1, RAP1GAP, ECI2, KLKB1, DTNA, GPT2, CSMD3, NUDT9, ADHFE1, ACSS1, BCL11A, SLC16A10, TMEM97, DPP10, CNKSR3, SEL1L, GSTA5, SLC7A2, SLC25A15, DPEP1, HID1, ZNF395, MSRB1, BNIP3, RAP1GAP2, IMPA2
Column: 41598_2017_3354_MOESM2_ESM.xls-1F-Unnamed_1
Caption: (57.3%) upregulated and 683 (42.7%) downregulated transcript clusters in PDAC (Fig. 1A, Supplementary Table **S1A**)  Supplementary Table S1

Genes (212): C5, LNX1, ERP27, PRLR, FAM13A, FRAS1, IAPP, B3GALNT2, ALB, NRG4, CHCHD5, BNIP3, BTG2, CBS, SPX, KLK1, USP44, SERPINI1, PM20D1, HEYL, SLC13A3, CELA2B, RIC3, CXXC4, AZGP1, NR0B2, GGT6, EGF, ERC2, KLHL32, SMPDL3B, GATA4, TMED6, ATP2A3, GABRB3, KCNJ5, DPEP1, MLYCD, CNKSR3, TLCD4, KCNJ16, PSEN2, RAP1GAP2, PSAT1, GPHA2, MPV17L, SLC7A2, PAK3, NUDT9, PNLIPRP1, MCOLN3, DIRAS3, SCTR, CSMD3, FGL1, SLC4A4, MAP3K21, OR4D5, GSTA2, FXYD2, NUCB2, GRB14, ERICH5, ARSL, ENPP1, SLC17A4, OBSL1, GLS2, IFRD1, NIBAN1, GRB10, ACADL, SLC38A3, PHGDH, STK32A, NRCAM, VLDLR, CTH, TMEM97, SLC39A14, PABPC4, TPST2, SLC16A12, ERO1B, AQP8, TMEM266, PDCD4, SERPINA4, EIF4EBP1, SFRP5, PDK4, CHST9, BACE1, ADGRV1, SORBS2, COQ8A, MAGEB17, RRBP1, HID1, GIPC2, CACHD1, HHEX, PELI2, DPP10, HPN, TRPV6, CTTNBP2, RNF212, CLDN10, RBPJL, DCDC2, SERPINA5, BCL11A, KHK, PLXNA2, LRIG1, GNMT, DTNA, PGGHG, MT1E, NTRK2, GJB1, SLC41A1, CCDC110, FAM153A, CTRL, AMBP, TMEM125, SLITRK1, RBP1, PBLD, RAP1GAP, ACSS1, CERS4, HSD17B8, AOX1, FAAH, CGNL1, NOP53, F11, PROX1, HOMER2, SLC6A16, SLC16A10, PDE8B, SLC1A2, SEL1L, ACACB, STXBP6, SLC25A15, CHDH, ANPEP, MAT1A, ZNF395, MT1G, ELAPOR1, RARRES2, SERPINI2, COCH, SIDT2, INSR, CTRC, GPT2, CTNND2, ADHFE1, SV2B, EPCIP, FUT1, LPAR3, ALKAL2, NUAK2, UNC79, IMPA2, CYB5A, SLC43A1, MT1F, CMTM8, TCEA3, IL22RA1, SLC30A2, FOXA3, PHYHIPL, GSTA5, ADAMTSL3, HCN1, CHRM3, FBXW12, ECI2, EML5, KLKB1, PTTG2, ZFP2, GSTA3, PCYT1B, PAH, ITIH4, NUPR1, EPHX1, SLC39A5, HS6ST2, ANXA9, PRDX4, RNF186, LMO3, AKAP7, MSRB1, KCNJ8, MPP7, VEPH1, BSPRY, P2RX1, CFAP91
Column: 41598_2017_3354_MOESM2_ESM.xls-1F-Unnamed_9
Caption: (57.3%) upregulated and 683 (42.7%) downregulated transcript clusters in PDAC (Fig. 1A, Supplementary Table **S1A**)  Supplementary Table S1

Genes (118): SNRPA, PRPF40A, WTAP, MOV10, MBNL3, SRSF4, MFAP1, NUDT21, SNU13, TXNL4A, SMNDC1, IGF2BP3, PRPF8, CTNNBL1, SNRPD1, SRSF7, DNAJC8, SF3B2, SNW1, EIF4A3, THOC5, PPIL1, SMU1, MBNL2, EFTUD2, SRSF3, THOC2, DHX16, LUC7L3, RBM39, SRSF6, SNRPD2, PRPF19, ACIN1, IK, SNRNP27, RBM22, SLU7, TCERG1, USP39, DHX9, HTATSF1, CIRBP, ZNF207, PRPF4, RBM17, ESS2, CPSF6, HSPA5, PPWD1, BUD13, SYF2, BUD31, MAGOH, DHX8, PAXBP1, WBP11, U2AF2, DDX5, RNPS1, TRIR, SRSF5, SNRPA1, SF3B1, CDC5L, XAB2, THOC1, PRP4K, SRRM1, SART1, NCBP1, SF3B3, SNRPC, SF3A2, TFIP11, SRSF1, CD2BP2, SNRPB2, PPIE, SNRNP70, CFAP20, BCAS2, DHX38, SNRNP200, SNRPD3, THOC7, SRSF11, AQR, PPIL2, CRNKL1, PRPF6, SF3A1, SRRT, THOC6, LSM4, VIRMA, PRPF3, SNRPF, RSRC2, LSM7, ISY1, LSM6, PPM1G, U2AF1, DDX23, SF1, RBM15, SNRNP40, LSM2, RBM25, PUF60, NCBP2, SRRM2, MTREX, SF3A3, TRA2B, PRPF31, DDX46
Column: 41598_2017_3354_MOESM6_ESM.xls-5A-Unnamed_7
Caption: al.21, the expression data for 119 (85%) were investigated in our study (Supplementary Table **S5A**)  Supplementary Table S5

Genes (119): LUC7L3, CFAP20, U2AF2, SRSF7, DDX23, SF3B3, ACIN1, SNRPF, MAGOH, PRPF3, SF3A3, ZNF207, USP39, SRRT, SMU1, CPSF6, PPIL1, TFIP11, SRSF3, SRRM2, SMNDC1, PRPF4, MFAP1, SNRPC, PPM1G, CRNKL1, PPIL2, THOC2, SF1, RSRC2, SYF2, SRSF5, SRRM1, RBM25, SNU13, ISY1, PPWD1, U2AF1, BCAS2, VIRMA, HSPA5, SLU7, THOC5, ESS2, NCBP1, RBM22, SNRNP40, TRIR, SRSF6, DHX9, EIF4A3, TCERG1, SRSF11, SF3A2, LSM4, SRSF1, SNRPA, PRPF40A, SNRNP200, RNPS1, PPIE, LSM2, CIRBP, PRPF8, SF3A1, RBM15, PRPF19, SNRPB2, SNRPD3, SF3B2, TXNL4A, LSM7, EFTUD2, DDX5, TRA2B, LSM6, SART1, BUD31, IGF2BP3, DHX8, CTNNBL1, DDX46, PRPF6, PAXBP1, DNAJC8, SNRPD2, IK, PRP4K, PRPF31, MTREX, WBP11, SNW1, THOC6, HTATSF1, SNRPD1, RBM17, DHX16, AQR, NCBP2, THOC7, RBM39, CD2BP2, BUD13, MBNL3, XAB2, SF3B1, PUF60, SNRPA1, MBNL2, SRSF4, SNRNP70, WTAP, MOV10, SNRNP27, CDC5L, NUDT21, DHX38, RBM8A, THOC1
Column: 41598_2017_3354_MOESM6_ESM.xls-5A-Unnamed_9
Caption: al.21, the expression data for 119 (85%) were investigated in our study (Supplementary Table **S5A**)  Supplementary Table S5

Genes (235): GEMIN7, SRRM1, RBFOX1, KYAT3, SRSF3, SRPK1, PPWD1, SNW1, YTHDC1, PTBP1, SF3B5, LSM1, WBP11, SUGP1, SNRNP48, GEMIN6, CSTF2, AP3B2, CELF2, LSM8, SRSF7, WTAP, AFF2, RBM4B, PNPT1, HNRNPA1, RNPC3, SF1, THOC1, U2AF1, CIRSR, PABPN1, CSDC2, SLBP, CPSF4, DHX35, DDX39A, TUT1, SCAF11, PHF5A, CMTR1, RBM5, DDX23, CLP1, DDX46, PAPOLB, TARDBP, SRSF1, SF3B3, SNRNP27, TENT2, LSM7, HNRNPM, TSSK2, SUGP2, VIRMA, THOC6, SF3B6, SNRNP40, MAGOH, PAPOLG, THOC2, SNRNP200, RALY, AICDA, DDX1, HNRNPH1, TTF2, PRPF8, THOC7, PRPF31, SRRM2, CELF6, CWC15, RBM28, TFIP11, SRSF6, HNRNPH3, RBMY1J, SFSWAP, CPSF3, PPIE, SRSF5, SRSF11, PAPOLA, SFPQ, PRP4K, KHSRP, SNRNP70, LSM2, APOBEC2, SF3B4, PNN, NCBP1, SNRPD3, PCF11, SSU72, THOC5, XAB2, CNOT6L, CDK13, HNRNPU, PRPF38A, SART1, RNPS1, SCAF8, SF3A1, DHX8, CSTF2T, SNU13, SNRNP25, SF3B1, DDX20, TSEN2, APOBEC4, CPSF6, RBPMS, CELF3, GEMIN2, RBM22, XRN2, TSEN34, ESS2, LSM10, ZRANB2, USP39, TIAM2, SNRPF, NOL3, PRPF40A, SF3B2, CELF5, SON, TSEN15, SYF2, NONO, TXNL4B, SF3A3, HNRNPR, STRAP, RNGTT, RBM25, DHX38, HNRNPK, SLU7, CLASRP, CSTF1, NUDT21, WBP4, CPEB1, GEMIN5, TRA2A, TXNL4A, TSEN54, PUF60, PRPF4, WDR83, RBM38, NSRP1, SNRPA, CDC5L, SF3A2, U2AF1L4, LSM6, SNRNP35, MBNL3, LSM5, CPSF1, LGALS3, MAGOHB, SRSF4, DHX16, RBM39, BCAS2, RNMT, LSM4, U2AF2, HNRNPA2B1, A1CF, JMJD6, CPSF2, CELF1, ESRP2, SRPK2, ZCCHC8, PRPF19, ADARB2, MTREX, PRPF38B, RBPMS2, RBM17, SNRPB2, RBM10, RBFOX2, SCAF1, KIN, HNRNPF, NCBP2, DBR1, EIF4A3, CELF4, SRRM4, SNRPA1, DDX5, SMNDC1, ZCRB1, SREK1IP1, SYMPK, SREK1, LSM11, ADARB1, PPIL1, QKI, RAB43, CRNKL1, MBNL2, LUC7L3, CPSF7, GEMIN4, ADAR, SYNCRIP, RBM4, PTBP2, EFTUD2, SNRPD1, AQR, TRA2B, PRPF3, GEMIN8, PRPF6, SNRPD2, ISY1, PRPF40B, SRSF12, ZMAT5
Column: 41598_2017_3354_MOESM6_ESM.xls-5B-Unnamed_7
Caption: al.21, the expression data for 119 (85%) were investigated in our study (Supplementary Table **S5A**)  Supplementary Table S5

Genes (237): PAPOLA, SNRPF, HNRNPA2B1, THOC6, A1CF, GEMIN7, PPWD1, PPIE, TENT2, HNRNPA1, SF3A1, SLU7, TXNL4B, RBM22, RBFOX1, MAGOHB, CPSF1, ZMAT5, SSU72, EIF4A3, CELF4, THOC7, NSRP1, PHF5A, NAA38, TTF2, VIRMA, PRPF38B, RBM10, ESS2, SNU13, RBM5, TUT1, USP39, GEMIN2, CDK13, CELF1, CSTF1, HNRNPH3, APOBEC2, YTHDC1, CRNKL1, TXNL4A, U2AF2, NUDT21, SLBP, SNRNP70, DDX20, SCNM1, PRPF40A, SF3B3, SNRPD3, THOC1, RNPC3, SUGP1, RBPMS, PRPF38A, LGALS3, PPIL1, HNRNPH1, SNRPD1, WBP4, ESRP2, SF3B5, SRSF3, RBM28, PRPF4, PRPF8, RBM4, SNRPB2, SFSWAP, JMJD6, GEMIN4, GEMIN5, RBM8A, PCF11, SF1, SRSF4, CSTF2, RBM25, DDX1, TSEN34, TSSK2, CPSF2, PRPF31, CDC5L, NONO, DDX39A, SYMPK, HNRNPK, PAPOLG, PTBP1, SRRM4, SNRPA, RAB43, RBFOX2, RNGTT, PABPN1, CELF5, KIN, SUGP2, SNRNP200, CLASRP, ZCRB1, PRPF6, LSM2, SNRNP35, SF3B2, STRAP, TSEN2, SNRNP27, DDX46, SNRNP25, SRRM2, CELF6, DDX5, DDX23, WBP11, HNRNPR, SMNDC1, RBPMS2, TSEN54, XRN2, DHX35, TSEN15, WDR83, RBM17, GEMIN6, DHX38, RBM39, PRP4K, SRSF6, CSDC2, RBMY1J, RBM4B, CNOT6L, CSTF2T, SNW1, BCAS2, SRSF7, LSM10, SREK1, CPSF6, SART1, SF3B1, GEMIN8, RBM15B, SFPQ, QKI, RNMT, WTAP, SRSF5, DBR1, HNRNPM, LSM5, NCBP2, ZRANB2, THOC5, KHSRP, PNN, RALY, XAB2, TRA2A, MAGOH, LSM11, SRSF12, ADAR, PTBP2, TRA2B, SRSF11, AQR, SNRNP48, HNRNPF, SF3A3, KYAT3, U2AF1L4, CPSF3, MBNL3, ISY1, AFF2, CMTR1, PRPF19, SNRPA1, SCAF11, CELF3, SRPK2, AP3B2, ZCCHC8, THOC2, CPSF7, PUF60, SF3B4, SRRM1, LSM1, PAPOLB, RBM38, AICDA, SREK1IP1, PRPF40B, TARDBP, RNPS1, MBNL2, U2AF1, CIRSR, PRPF3, DHX8, SRPK1, NCBP1, ADARB2, MTREX, PNPT1, EFTUD2, LSM7, SNRPD2, CPEB1, DHX16, SCAF1, CWC15, SRSF1, CPSF4, APOBEC4, NOL3, SF3A2, SCAF8, SON, SNRNP40, SYF2, SYNCRIP, CLP1, HNRNPU, LUC7L3, CELF2, TIAM2, LSM6, LSM4, ADARB1, TFIP11
Column: 41598_2017_3354_MOESM6_ESM.xls-5B-Unnamed_9
Caption: al.21, the expression data for 119 (85%) were investigated in our study (Supplementary Table **S5A**)  Supplementary Table S5

Paper: PMC5462735 (part 7 of 7)
